Gene lists read by software from the paper's tables and supplementary files (Rummagene). Names were converted to human gene symbols, whatever the organism studied; row order is not kept.

Genes (2346): ENPP2, SOCS1, RPS12, TUBB, RCAN2, ADAM23, CDH26, LMOD1, MARCHF6, RBL1, RGS6, AZIN2, E2F1, WDR91, CELF1, KDM6A, PMAIP1, THY1, ECRG4, POGZ, ALOX5, NPNT, ELOVL7, RIC1, FAM135B, PITHD1, RPS20, HDAC9, SHISA2, FMR1, ECHS1, BGLAP, HMMR, MILR1, EP300, DGCR8, CKMT1A, INO80, COXFA4L2, FHAD1, SCGN, BRINP3, CSF1R, KCTD2, TPP1, GTF3C4, ROCK1, SYNE1, RBPJ, CERT1, SETDB1, PDGFRL, PRDX4, OIP5, BAG1, EIF4ENIF1, BCL2L15, TTC38, EPB41L5, SPOCK3, PCBP3, EMILIN1, PRELID2, PI15, YEATS2, XKRX, HS3ST5, CXCL12, LTB4R, GALNT12, NUP210L, RPL23A, ERCC6, ATXN7L1, GRAMD4, USP43, ENDOD1, SON, ZC3H12B, RPL4, KIAA1549, CIRBP, DIRAS3, BPI, MAFK, SULT2B1, ANKRD44, MVP, DENND1B, TRIM71, NUP153, SYNE2, FRS2, TIPE1, RPAIN, SEC24B, IFNB1, PAPOLA, RANBP9, COL1A2, PEX5L, STX19, MTMR10, PPFIA4, RPL12, ACAT1, WBP1L, LRG1, ARID3C, EIF3D, RPS26, CCDC88C, ABCA7, GMPPB, NCOA2, SOX2, STMN2, MORC2, MYOZ1, ZCCHC2, SRGAP2, VTN, CPD, ATP5MG, SIRPB1, DDX6, SCAF8, TUBA8, SMAD4, GPD1, SKA1, ATP10D, MGAT3, NDUFA13, SPAM1, DRAM1, OTUD4, RNF6, ANKRD60, DOCK9, TMEM154, DUSP23, BMPER, AGTR2, TDRD6, FBXO21, SMIM14, FABP4, PAIP1, COPS5, NRGN, B2M, TCTA, MTX2, WDR48, BTRC, OGA, NABP2, CAMK2A, ANLN, MYLIP, RPS28, GRIK1, TRMT9B, FAM174B, DCXR, ING5, ENDOU, PRPF6, YTHDC1, GLUL, EZH2, MBD4, PCNX1, PTDSS2, RPS6KB1, OTOGL, ARHGEF18, IFT81, P3H1, FBXO46, DOCK10, LCMT2, ABCB8, PARD6B, CBX7, FAM81A, DSTYK, ITPRIP, MYD88, IP6K2, LRRC1, C1QTNF6, ZFYVE26, G0S2, CKMT2, CHRNA4, ACOT7, CRPPA, PLTP, SAMD9L, BLVRB, CCN4, CHST1, MARF1, NFAM1, TMED8, SERPING1, PXDN, ZBTB38, CD86, VNN1, ADAM33, RNF208, NFRKB, ST3GAL6, NDUFB9, MYOM2, CLN6, RBM47, KLHL28, SYNPO2L, LYPD6, SLC23A2, ALDH5A1, MYCBP2, DCN, NLRC5, RNF144B, C3AR1, TNIP2, SEL1L, ZBTB43, GNG4, NLRC3, SCUBE2, FZD2, COL3A1, ACTA1, CD40LG, EMCN, TNS3, RAB44, CTNND2, NISCH, HSPA4, IL23R, MSLN, RUBCNL, ZBTB21, IRAK2, SH2D2A, PIK3CG, FMNL3, TMPRSS7, TBC1D4, AKAIN1, TMEM132B, RAB22A, COX4I1, IFIT5, DLGAP3, RNF182, GNB4, RNF145, RPS16, RPS27, NTN1, RPLP2, RPLP0, COL5A1, FHIT, LLGL2, TCP11L1, BPIFC, MACF1, SLC25A4, CD58, DVL1, RPS14, BTF3L4, AIFM3, KCNK5, FOXM1, OPLAH, TM7SF3, MICOS13, UVRAG, SERINC1, LMOD3, ELAPOR2, ATG13, MFSD1, CLEC2B, PSRC1, NMD3, BOK, C1QTNF2, KCNF1, EFHD1, SLC25A32, MYL6, DOK7, CDCA8, SYBU, FBXW11, PEX7, PLA2G4E, SFXN1, ASH1L, LIMK2, KIF14, SORCS2, TLR2, GREB1, ABLIM1, MX1, KIF23, SBNO2, DUSP7, RPL19, PID1, URM1, SH3TC2, USP31, PLPP7, DEUP1, PPIL1, EPM2A, SLC39A14, STOML1, HLF, GADD45A, PLK1, INSR, BEND7, RAB32, GAPVD1, BLVRA, PGAP2, MMAA, CDK17, FBXO32, WIPI2, SLC9B2, SLAIN2, TGFB3, DNAJC5, PDPK1, WNT1, NFIL3, NUP133, C1QB, SUPT6H, IVNS1ABP, COASY, RPL18A, MRC1, LARP4, TP53I3, LSM6, ITGA10, ACTL6A, CCDC194, RPL27, BRAT1, MGP, XKR4, ACKR2, MAFG, TNNC2, THRAP3, GNG2, CCDC77, GOSR1, TCIRG1, STX5, LRRC8C, CLP1, HMGN3, EPC2, HSPB1, FJX1, MOV10, EIF3E, KRT23, EPHB1, ZHX1, WARS1, KRT80, HSPG2, CYP7B1, RPS15A, ZZEF1, NRP2, SPON2, CA3, PDXDC1, CD274, PHF12, BIRC2, RAF1, SERPINB1, CEPT1, STMP1, F10, STX17, C1QC, TMEM201, ENDOV, PTGR2, FGL1, JAKMIP2, IKZF5, ITSN1, CRACR2B, BDP1, PPP1R9A, NCAPG, ACAA1, RDH10, LGR5, LMBRD1, NF1, KIF2C, IRF4, MAP1LC3B, RPS2, ARF5, LAMB1, TMEM161B, IL17RA, HSPB3, TMEM71, IFNAR2, SNX29, SRRM4, KLHL11, LCN15, CHD3, JPT2, HIVEP2, MPHOSPH8, AEBP1, DEPDC5, LONRF2, SOWAHB, MYL10, NUP214, CCP110, REV1, MSTN, AKR1B10, ITPKA, PCSK2, SAMD9, CPT1A, IDNK, COMTD1, TMEM97, CASZ1, COMMD2, CRMP1, MED13L, CDC42SE1, TOR1A, RBM38, NOX1, MRPS15, UNC93B1, CRY2, SFXN2, RNF170, GNS, PPARGC1A, FAIM, TUBB1, CKLF, CAMK1, OSBPL10, HELZ2, POLDIP3, CR1, JADE3, ALPK3, ABTB1, BIRC6, DOK2, STAG2, AMPD3, GSTT1, ELOVL4, CDK5RAP3, UBA52, LGI1, UPF2, CSRNP3, CCND1, SIPA1L1, EDRF1, PACSIN1, TMEM98, CD200, CD163L1, DYNC2H1, HSCB, ATXN3, SHLD1, BCAN, CHCHD5, NET1, TNNT3, ADORA2A, NUDT18, DENND2D, MAML2, DDX3X, ABCA1, RPS3, PAPLN, CDC45, GCN1, PCBD2, KLHL8, SPSB4, GAK, FLAD1, MTURN, PROKR2, SLC10A4, FADS2, MYO1C, DECR2, BATF3, CD276, ATP6V1A, CDC20, PDGFA, PRSS23, RPS24, HIPK3, BAZ1B, GSE1, SERPINE2, ALDH3B1, CHP1, ABHD14B, PABPC1, UNC119, NPRL3, CLK1, CERS2, SRPK3, CHST2, NMI, SZT2, TAP1, LTN1, HBA2, NECAP1, DGLUCY, PDCL3, COL4A2, HPGD, ROMO1, QKI, STRIT1, SIRT2, TDRD7, SLC9A9, DIAPH3, PITPNM2, COL8A1, COMMD9, CLEC17A, SV2C, CD5, OLFM1, RPL36, RRAGD, TRAF5, RPS11, ARHGAP5, USP54, NT5DC2, HMG20B, PIGY, MYG1, UBE2T, ESYT1, MYLK4, ALB, FAAP100, PRSS2, PSKH1, PPIB, EPHX3, TNKS, ADPRS, COX6C, ZBED1, FAM180B, TIMP2, APC2, SLC71A2, LIMS1, CD14, PNPLA2, SAMHD1, MAP4K3, ANKRD10, RPL30, PTPN7, ATP5IF1, MTX1, FREM2, IFNK, FNDC3A, GSN, CTDSPL, ZP3, IFNGR1, MORN4, HSPA4L, PPP1R13B, NEIL3, GAPDH, GNAO1, LMO1, WHAMM, ZNF366, PCDH17, RAC3, PIK3R3, PPP1R16B, ZDHHC2, CSF2RA, FAM171A2, FBN2, THBS3, ULK3, NUP98, CNOT1, RTN4RL1, RCSD1, HARBI1, PIK3C2A, TMCC3, RPA1, NFU1, KAT6A, CACNG3, N4BP2, GABRR1, ZC3H7B, CLN8, WBP1, HJURP, FGF2, TIGD5, CAPN3, KLHL31, AGR3, MPV17L, SLC35G2, SDC4, MYO18B, HTRA3, SARM1, DMC1, MDN1, CCDC124, HELZ, PARVB, OGFR, KMT2C, NCAN, CROT, CARD19, POLR3D, HTT, SND1, SETX, SPRING1, DLL4, PTPRK, RC3H2, MLLT1, NPC1, DNASE2B, GRK3, MIER1, DERL3, NT5C3A, SPTB, SHISAL2A, CD3E, ACTN2, RNFT1, PLAC8, PDZD2, MRC2, DNAJC12, TRPC1, CADM1, TTF1, COX5A, LRP5, RNF122, ABHD2, CDH18, ZNF692, PDPN, AKAP12, IGF1, ANXA6, RAPGEF4, MITD1, LBH, BBX, RBM43, STK10, EIF3M, ALYREF, LIMCH1, DMAC2L, BCL2L14, SLC5A3, PARK7, SRPX, LRATD2, CRACR2A, HIGD2A, SLC45A4, UBQLN1, ATP5MC3, NBEAL1, GSTM2, FKBP10, ANKHD1, FEZ1, STAB1, B3GAT3, FBXO40, COL9A3, CADM3, CDT1, RSPRY1, MELTF, FOXN3, GPR55, POPDC1, VPS18, GLYCTK, VPS13A, TSPAN8, GIMAP7, PLEKHG5, GTPBP4, C1R, EI24, CPLANE2, INPP5D, TNFSF11, SEC16A, ABHD11, NR4A1, NCOR1, ZDHHC20, GYG1, METTL13, CPLX1, HECTD1, CTSL, EOGT, URI1, CCDC107, CXCR6, CTSS, LRRC7, PHYKPL, IGDCC3, LY86, GPR82, COL4A4, CKS1B, DCK, KLHL41, PIGC, ATAD2B, SLC1A4, MRTFB, RPL24, PHPT1, PPARGC1B, LAMA5, LLGL1, RIGI, WAPL, CHORDC1, ECSCR, CKAP2, USP4, B3GALNT2, GNG7, RPL7, RAB31, CSPG4, RPL13, MARCHF1, CLNK, ANKRD12, SMOX, RIF1, STMN4, PCID2, NRG3, TNFRSF11A, RPL22, TOP1, FKBP1B, RGS1, ADORA3, CD22, TBC1D30, CYLD, IGFBP3, FKBP5, ZBTB18, SNAP23, IQGAP3, ANKFY1, ZFYVE1, EIF3I, RHEX, IGSF6, RAPGEF2, PRR5, SDHD, RUSF1, CENPK, UNK, TTC17, HS3ST4, SAMD14, IRF7, RPS27A, CCL3, SCARB2, RPS8, TPRA1, TRDN, LMLN, CLEC4D, CHRNB2, CENPF, SMCHD1, ATMIN, PRMT8, GJA4, VIPAS39, SNX10, ITGAE, PIP5K1B, ADAMTS7, RHOF, LTC4S, UBE2C, LRCH2, CS, MTMR6, CD5L, RPS29, NDUFA6, RPL35A, GPATCH2L, NAXE, MAP7, ARL9, TSPO, TMEFF1, PRKD3, DENND4C, CEP152, CDK11A, SMAD9, FLI1, IFI35, METTL21C, SOWAHC, ARHGAP8, PHC2, STK32C, DKK2, EPC1, SHC1, DNAJB9, TRARG1, CCNA2, CIAO1, RPL32, PHETA1, PEAK1, CASD1, ZC3H11A, DMXL1, BICC1, KCTD20, PDK4, ZBTB34, NDE1, SPATS2, TTYH3, WWC2, PIAS1, TSR3, COL21A1, E4F1, ABCB6, PTTG1, TCF7L1, TMX1, SYNRG, RPL26L1, LRRC8A, SEC11A, GPR35, DUSP10, CREBRF, IRAG1, JMJD6, FOXK1, SEMA4A, LPAR3, IGF2BP2, GJA1, CRISPLD1, PLAGL1, TIFA, PRR11, PTGES, DCBLD1, ADGRL4, TOLLIP, LRRC38, DPYSL3, HSD11B1, RSAD2, RAPGEF6, MCM9, TLE2, IFITM1, RBBP6, VWF, P2RY12, CRAMP1, NR2F6, TGFBRAP1, ECM2, NT5C1B, TMEM258, SRSF5, ACP2, ACOT8, NSFL1C, TRIM54, TM9SF4, CRTC1, SMOC2, SEMA3G, NXPH4, TADA3, SLC9A6, PDZK1IP1, ZFAND5, C1QTNF7, GCH1, STRIP2, LAMTOR2, WDFY2, GNG10, NADK2, TRPC3, KCNG1, CGAS, MYOZ2, EIF1AX, CA2, ZNF217, ILK, EIF3A, PDE2A, MRPL30, PPP1R26, EXD1, CFL2, ARRDC3, RB1CC1, RPL36A, HASPIN, MCM4, GIGYF2, TNFRSF1B, RGS9BP, TNRC6A, RAB21, ARRDC4, NME4, HPS5, RSBN1L, WDFY3, OPTN, TERF1, FGFR1OP2, SEPTIN2, QSER1, TRAF6, TMEM140, UPF1, VASH2, IL2, CUL1, RPLP1, OSTN, DYRK2, HECTD4, PER2, ZBTB44, SMPDL3A, FOXJ2, CHMP1B, PLOD1, CYP27C1, MIOS, CORO6, MTHFD2, MMP2, DNAJA1, CHTF8, TXNDC5, LNPEP, CENPX, COL1A1, MDM2, UBXN10, TJP1, CIDEA, ZC3H12C, GMPPA, FFAR4, EPHA10, GOLGA3, GIPC2, CD3D, KIF22, BMP1, GDAP1, BLTP3A, CCNB3, RBBP5, CDK12, ARHGAP31, CD226, CRYAB, BBS12, ASB2, KMT2E, CEP350, MYL3, ADAM9, ATPSCKMT, SYTL4, SMURF1, CEP104, CD164, APCDD1L, DCX, ATP5PB, ENTREP3, RASL11B, AAAS, PPM1A, NDUFV2, GPR148, CASQ2, PDZK1, CALCOCO2, HMGXB3, TLE1, CAVIN4, DNMT3B, MAP2, SLN, MKNK1, KCTD9, EDAR, CIT, CSF2RB, USP24, IGFBP7, RALGAPB, CNTNAP2, SRP72, PLIN2, RAI14, ADPRM, TBX22, CCDC80, PLD1, WDR33, LY96, EVI5L, ZBTB16, FKBP15, KNTC1, RGS14, UST, AP3D1, SUDS3, TUT4, RAB9A, VCAN, SPR, FOXN2, GPR107, SHISA5, SLC6A8, CMPK2, RBM5, AFG1L, SLC29A1, UFSP2, MATR3, VSTM2L, FZD4, FBXO31, AK5, SUGT1, LRP4, MRPL54, RBFOX1, TSC1, SMPD4, GRK2, PPIA, TLK2, KLHL15, ELMOD3, TNNI2, TFEC, DPM1, NUMB, PKD1, TOMM20, SLCO1C1, ATXN10, TMEM50B, NHLRC3, ANKRD17, KCNJ2, MXD3, NAMPT, DAD1, CCDC186, TTK, STK26, NFAT5, KIF20A, NKTR, ART5, RASSF5, ATP9A, RPSA, MTM1, MYBPC1, RPS13, PPM1L, HBS1L, FNBP1L, RPAP1, FBLN1, CCL4L1, DBNL, INPP5F, ENY2, TPM4, CHD2, CALM2, DBN1, PROC, XPO6, PIK3IP1, NUDT9, CDCA3, ORC1, DDHD1, MUC3B, PROZ, CFAP97, CROCC, GCLC, GM2A, TTC3, ECT2, CRKL, CCL20, MAP3K8, PCDHB4, BOLA3, CCDC117, RPL6, EGR3, TNFSF4, REM1, SLC30A1, ETV7, NPPC, ZMYM4, DMTF1, EIF3H, MKKS, LCOR, COX7B, KANSL1L, UBXN11, TRIM3, DBR1, CBLN4, PPP6R2, PPM1F, SLBP, SPARC, TSPAN13, EVI2B, LITAF, CBX2, CEP83, NMUR1, TMEM198, UBE3A, SBNO1, CRY1, MTMR3, PROK2, AS3MT, SLC4A4, ECD, DTYMK, RSRP1, SAGE1, APOBEC1, PTGFR, SLC26A2, EFNA2, MTUS2, JMJD1C, PARP10, PTBP1, SH3PXD2A, FAM13C, POM121C, DIRAS2, BTAF1, CDCA7L, RAB27B, RNF216, SYT1, KNDC1, NPM1, TAF4, CCNI, CCL5, TMEM150C, TSPAN32, PEX1, COL5A3, MAS1, LDHB, PHKA2, RAB11FIP1, SLC2A11, KCNRG, BFSP1, HECW1, LRRTM3, SP7, SIN3B, ST8SIA2, CRBN, ANKLE2, NDUFB6, FXYD6, OGT, SORCS1, KATNIP, TMEM123, TLL1, STAT1, ARHGAP29, RBM12B, MOV10L1, LINGO1, SGSM2, TRIP12, INHBB, MYSM1, TMEM106B, SCPEP1, P2RX4, METRN, FAM13B, RIPK2, BEND6, THOC7, TCF12, XPO1, NCF4, FAM13A, CLOCK, ZNF497, TOR1B, CCDC47, CLEC2L, TPI1, COL4A3, TFPI2, ACTR6, PPM1K, MYOM1, TPM1, EFL1, TNNC1, CLIP1, UBR5, CDA, TRIM24, RMDN3, LACTB, SGMS1, ARX, ZBTB47, USP34, UBE2J1, PTPN3, RAMP2, ASPN, COL16A1, MYL1, ATP5MC1, RTN4, IGF2R, RADX, SMARCA2, PRRT1B, METTL9, ARL6IP4, SCN2B, ECE2, STARD3NL, KDM3B, ATP6AP2, FBH1, GPR160, GABRA4, SEMA6A, PEX26, NEB, UBXN7, ITGBL1, GABPA, RPL5, PCP4, SYNGAP1, RNF213, NDUFA12, CTSK, RPS4X, KIF20B, NR4A3, MLLT11, TSC22D3, SLC22A5, PHC3, NIPSNAP1, PPP1R12B, EPB42, MDK, SENP7, ITGB4, CD6, MAP1LC3A, P2RX7, NKX3-1, GPATCH1, PLEKHF1, SNAI2, ANKRD13B, TMEM129, ANAPC11, YBX3, SGO1, BRCA1, SHROOM3, THEMIS2, SYCP2, RAB34, TLR4, LMNB2, PPTC7, CLIP2, RNF135, MED1, YBX1, H6PD, IFIH1, RCBTB2, C2CD3, ANKRD6, HIC1, AHDC1, LTBP1, CHCHD6, CACNG1, INHBA, CERS3, NBR1, SHISA3, SFMBT1, COL4A1, SPPL2A, TXNIP, UAP1, CILK1, DENND3, MC5R, ASCL1, ARMC9, CACNG4, SEC61G, TNNT2, PIN4, SYNDIG1L, RECQL5, TIMM21, COL15A1, DRAM2, PRMT7, APELA, GIMAP1, GDF7, CCL4, KAT7, HPS1, REV3L, PWWP3A, SLC38A2, CNOT9, UBP1, LTBP4, ZNRF1, FYCO1, ZNF638, EIF3B, MAP3K14, MEX3B, PLXNC1, ZNF703, DDA1, RPL29, FHOD1, NDUFS2, COL13A1, NDUFS5, MYOT, CTNNBIP1, RPL27A, ELL, TRIM14, HPGDS, LDB3, NCF2, CFLAR, TOR4A, WBP2, PKIG, DNAJC13, ANKRD33B, PPP1R15B, SERPINB10, APEH, HTR1D, ZNF507, PPP1R14A, ELF2, MAN1B1, XPC, KIF18B, LACTBL1, LONP1, PIK3R5, OLFML3, GARRE1, PCGF5, TRABD2A, MLKL, HEATR1, EIF3L, SLCO2B1, VWA3A, PCDH11X, TRAF2, NT5DC3, STING1, LRP3, FHL3, LYST, H2AJ, BTBD9, ADGRE3, MAPK14, SYT11, MKRN1, MKLN1, RPS10, FTL, DNTTIP1, GPM6B, SERPINF1, ZFYVE21, TXLNB, SLITRK2, NABP1, VANGL1, OST4, FDXR, HNMT, KCNT1, PIEZO2, IGF2BP3, RACK1, MAPK8IP3, VSNL1, FANCI, IDH2, DPT, DONSON, USP13, FOXRED1, RANBP2, STK4, MAP2K5, PHLDA1, AFF1, DMGDH, FOXF2, TRA2A, EVL, CTTNBP2NL, NDUFB1, CIPC, TMEM106A, UBE2L6, RHBDD1, SLC9A4, NSMCE1, CARNS1, ANKZF1, DOK4, MSMB, PEDS1, PXK, EDN1, PCBP4, PKNOX1, PCCB, SYAP1, FLT1, OXCT1, BAK1, APOA1, TGFBR3, STMN3, TOP2A, TNFAIP6, EEF1D, TMPRSS2, MRPL43, SYCP3, TBC1D15, LPIN1, SUCNR1, SGCA, FAHD2A, DCAF1, CDK5R1, ZBTB11, TAFA5, KIF18A, CCDC28A, SPTLC2, ADRB2, CHRM2, TTC9, ST6GAL2, LVRN, TNNI1, FA2H, SSBP4, LY75, SFRP1, OSBPL2, RPS3A, NEU2, GLT8D2, ALMS1, TMEM132A, TNPO1, VPS13D, LRIG2, DGCR2, CTSB, BRAF, B3GAT1, CRIM1, CBLIF, CCR5, ADI1, MACROH2A1, TRIM33, AURKA, LGALSL, MRPL51, ACER2, UTRN, IL13RA2, NUGGC, LIMD2, AFF4, TSC2, GPRIN1, IL22RA2, MTMR11, EEF1A1, PHLPP1, PSTK, MMP11, NECAB3, RPL14, KIF11, BET1L, SOX13, LRP8, GGA3, PRKCB, ANKRD39, BFAR, NDUFS6, PLA2G2E, GALNT15, PDLIM7, PGBD5, PYURF, TOR1AIP1, PPP4R2, PNPLA1, TNFSF10, NDC80, ZP1, PML, CCL21, COL26A1, RNF114, RIT2, CD80, SPG11, PHTF2, RCC2, RPS5, CDK1, MSC, ARHGAP26, NMRK2, ADAP2, SPI1, SUSD6, PLGRKT, KIF13A, STAC, GCAT, CCN3, KBTBD2, RNASET2, PDXK, MB, RAB27A, FKBP1A, NGF, COP1, PLVAP, ADAMTS9, DYDC1, KDR, RAD54L2, MAU2, OGN, H3-3A, ZCCHC17, USP18, REL, RBM33, GASK1A, MIS18BP1, ADAMTS3, NSG1, PHACTR2, ANGPTL1, PSD3, APAF1, IL13RA1, CAPN13, GSDMA, TENT5C, CH25H, RPL9, COX15, HEMGN, NSD3, TACR3, TXNRD1, RPS15, DQX1, PCSK1, MTSS2, GINS1, NUB1, CD163, IL12RB1, ARHGAP17, PIGR, SMG1, LRIG1, SYDE2, ATP5MF, ERN1, RCN1, PSME4, UCHL5, HEATR5B, ADAMTS12, ACP6, MAP3K2, MDM4, ZRSR2, ARG2, NEUROD1, IQCE, FAP, TYMP, DCP1A, RTKN, PAPOLG, USP25, ASAP2, PRKAG1, PRR7, NCAPH2, WDR89, HHATL, GBE1, MOCS1, MLLT10, HYPK, MRPL33, DNAL1, NELFA, TRIM25, COL28A1, MAML1, SLC25A3, CD7, SMYD1, HYCC2, PYCR1, SCRIB, CCND2, ZNRF2, GINS2, RPL22L1, RPS17, NRAP, CCL19, AGO3, LAMB2, SLFN5, UQCRH, C1QTNF4, JADE1, SPC25, RPL21, KLHL4, NUDT7, RAD51, LRP6, AK9, WDFY1, SART3, TLR7, LY6D, INTS8, TBL1XR1, SMPX, RACGAP1, GPBP1L1, CD2AP, MTF1, MEX3A, ANKRD1, ALDOC, IL22, DNASE1L3, C2CD5, CLCN1, MAPK13, PRKCD, TAFA2, NFKB1, ARHGEF26, TAOK1, FRMPD2, NCR2, PDZRN4, MFAP3, ELK4, JADE2, PRSS35, TTF2, USP32, SNAP47, ITPRID2, PRKG2, TOMM5, DECR1, MYOC, TEPSIN, TBK1, RASGEF1B, RPL17, MORC3, GPHB5, GSTM3, COL10A1, ZNF239, SF3B1, CDC42EP4, GID8, BUB1B, YWHAQ, CBFB, BLTP1, HECA, ITGB2, PIMREG, TAF15, SDF2, VPS33B, NXPH1, SALL1, HSPH1, ITFG1, DENND4A, MAP3K7CL, RBM6, LY6E, EIF3G, RASSF10, NTN4, ANGPTL4, RPL31, EP400, ARFGEF2, DIP2B, SPAG5, PTPRU, CENPO, PIKFYVE, CENPW, CDC42BPA, DTX3L, NUDCD2, PPOX, MAN2A2, ATP5F1E, RPS25, SHTN1, URB1, TSPAN7, PLCL2, GNA13, CXCL8, MAFB, CD151, RPL15, NLGN4X, KDELR3, ATXN7L2, NEK2, NUSAP1, INCENP, ATP5MJ, VCAM1, N4BP1, ANKS4B, STAC3, TERF2, GATD3, EFCAB3, BLOC1S2, CD1D, CHRNA10, RPL11, ZC3HAV1, KIF1A, YWHAH, KPNA2, SPP1, TET2, JPT1, DDX60, C7, FKBP4, VASH1, TLR3, PITX3, CCL22, DHX58, REEP2, GUCY1A2, NPR3, CHEK1, ATP2A3, LRRC17, ESPL1, MCTP1, SLC30A10, BTN1A1, LONRF1, EIF3F, RPL39, ATP10A, EIF2AK2, N4BP2L2, CLCN6, PCOLCE2, FLRT2, RPL34, TAF5, MYPN, MN1, ACSL4, ANKRD24, CD47, TIMM50, GPR65, DYNLT1, AZIN1, LATS1, STX3, PSAP, IFITM2, AFTPH, NCSTN, TRIM47, SEPTIN4, PARP9, MMP23B, PARP12, SELENOM, RPS7, PPP1R3D, DCLK3, DIXDC1, TNFSF15, ELN, LIPT1, TGDS, VPS39, TTC32, NCKIPSD, LRRN2, NR1H3, PHF20L1, MTA2, AK1, TOP1MT, HAP1, SPSB1, NAA25, POU2F1, R3HDM4, SLC38A6, PANX1, UBA2, MARCHF8, NPW, RAB3GAP2, CARS1, HBB, HLA-DRA, HGF, TASOR2, NDUFS3, LMO2, REXO1, PIF1, UBN1, ACAD11, RASSF2, PCNP, SACK1D, UHRF1, CREB5, RANBP3, KY, STAT2, GZMA, CNP, JTB, COXFA4, FBXW8, ELMOD1, PDE4C, ANKS1B, ATP5F1D, GPRIN3, CDS2, PLCXD2, CMTR2, ARL16, NCOA6, OMG, ITPR1, SMG7, MTERF3, TRANK1, BRWD1, POLH, APOBEC2, TIMP3, CX3CL1, MSL2, NDUFV1, RPS21, MPC2, SPRTN, MED17, ATP6V0A2, LAMA3, SDHAF2, RND2, UBR4, MEMO1, RNF207, ZNFX1, CHIA, NT5C1A, DLG1, GLG1, RPRD1A, USP28, STAM2, TRIM11, RASAL2, KCNN3, POLR2L, NR1D2, BCS1L, MYLK3, RPL3, MYO1A, RPL10A, SNX3, INTS4, SLC25A29, ZC2HC1A, EXOC3, FADD, CHD7, RHO, OSGIN1, POMK, ITGA2B, SLK, FNDC1, LECT2, RASSF8, MYH7B, RASA4, HMGN5, B3GALT1, SCUBE1, UQCRB, LRFN1, MIDEAS, TRIM39, PMEPA1, PLIN1, MPDZ, CDC50A, ST3GAL2, IRF1, MCF2L2, SCG3, CHCHD7, PALD1, RHOV, MVB12A, ADAM11, FEV, HTR2B, ENTPD2, SYNJ1, MPEG1, XPNPEP2, ACVR2B, SLC43A2, SBF1, B3GNT9, CPXM1, PTPN21, MGLL, DAPK1, BTK, SYCP1, PRKCE, BASP1, DUSP5, OASL, GPC5, SYPL2, DRD3, LUM, SRPK1, SMG5, ARID4B, NSD1, RGS10, GFER, USP40, HERC3, CPN2, LSAMP, TAS1R3, FCSK, CENPP, RELN, LRRC40, CDH11, EEF1A2, AKAP14, SPOCK2, ESRRG, PTPN4, DGKQ, RABEPK, SMURF2, MCRS1, C1S, RRH, ANXA13, TRAF3, LRRFIP1, TP63, APBA1, RD3, MIEF2, CD34, SRSF11, CLVS2, TNKS2, WDR82, RFTN2, MIER3, GPBP1, OMD, CENPN, QRICH1, MFAP2, NTRK2, ITGA7, CSPP1, ABRAXAS2, AGT, MTHFD1L, HYAL3, IL6ST, WWOX, RPL7A, MGST3, METTL4, EPS8, RFX7, ASPM, RPL8, MSI1, NCOA7, KIFC1, AKAP10, PHEX, ARFGEF1, STMN1, IL4I1, MYH3, SLC60A1, UROD, DRAP1, PPP3R1, ADAR, SLX9, CCDC50, GPATCH11, SOX4, TMEM273, NFYA, CCDC167, MGA, LACC1, SERF2, IFITM3, TAX1BP1, PTPN6, APLN, SLC25A5, SGCD, MALT1, ADGRF5, JAM2, EPSTI1, ILRUN, GNB5, ATP5MK, CHKB, ORMDL2, PLBD1, EPHX4, IRF2, PSTPIP1, TRAK2, NDUFB8, CSTL1, DPM3, NMT2, FKBP3, WDR64, CCR6, CFH, CASP7, SNRPF, DNAH3, NPAS2, MTCH2, MARCO, SDR42E2, PEX13, NIPSNAP2, FGD6, TMEM192, LAMP1, CDKN2C, DEPDC1, LONRF3, L3MBTL3, RNF19A, NCKAP5L, ADAMTS19, MPND, SYNJ2BP, DNAJB4, ZNF318, PCM1, SIX4, VAMP2, CDC14A, LIPA, KAZALD1, LCP1, NIBAN1, PRPF39, KCNN2, RPL35, HES6, ULK2, NICN1, SIGLEC1, F8A1, DGKK, LARP1B, AIG1, SOS1, P2RX1, MADD, RIMKLB, PLCB1, FOXO4, MED15, SLC12A2, SBK1, P2RY14, SLC39A13, BHLHA15, CKAP4, NEXN, USP6NL, MAD2L1, PALS1, RBSN, SLU7, RC3H1, HSP90AA1, SOX11, TKFC, CACFD1, SLC25A36, ITSN2, RICTOR, PEX14, CX3CR1, TMEM242, C4A, CD82, MCF2L, SLF2, C1QA, CMTR1, GSS, LATS2, ATOX1, MIS12, NACA, RPL38, BABAM1, NSUN4, GAP43, DGKD, AHCY, RTEL1, ADM
Column: DataSheet_2.xlsx-VN1203_Lung_2_dpi-genes_1
Caption: analysis. All DE genes for both VN1203 and BC500 experiments can be found in **Supplementary File 2**  Click here for additional data file

Genes (47): CMPK2, TDRD7, RNF135, RIGI, DHX58, ARHGEF38, DRAM2, TRAFD1, DDX60, IFI35, FAM3D, NDUFS8, TDRD6, ZNFX1, NMI, IFITM2, STAT2, TRANK1, KRTCAP3, MITD1, TCIRG1, EPSTI1, CALB1, IFITM1, MRPL30, ANGPTL3, PLAC8, USP18, UBE2L6, SAMHD1, RSAD2, PML, RNF213, VEGFD, BAIAP2L1, FADD, EIF2AK2, MUC1, OGFR, IRF7, C3AR1, TTC31, RPAIN, SLC26A11, MOV10, ETV7, CDS1
Column: DataSheet_2.xlsx-BC500_Spleen_1_dpi-genes
Caption: analysis. All DE genes for both VN1203 and BC500 experiments can be found in **Supplementary File 2**  Click here for additional data file

Genes (63): HERC3, MX1, IFIT5, ZNFX1, STAT2, RNF135, IFITM2, ANGPTL3, KRTCAP3, NMI, OGFR, HYAL3, ARHGEF38, OASL, DHX58, TDRD7, RNF213, MRPL30, FMO3, VEGFD, CALB1, DDX60, TDRD6, EIF2AK2, C3AR1, USP18, EPSTI1, DRAM2, PML, TCIRG1, TRANK1, UBE2L6, SLC26A11, BCL2L14, MITD1, CMPK2, IFI35, ETV7, IFITM3, FGL1, ARL16, MOV10, TRAFD1, FAM3D, PLAC8, ZC3HAV1, FADD, RPAIN, CDS1, PARP12, ALDH3B1, CD5L, BAIAP2L1, MUC1, IRF7, IFITM1, SAMHD1, TTC31, RSAD2, SAMD9L, RIGI, SAMD9, NDUFS8
Column: DataSheet_2.xlsx-BC500_Spleen_1_dpi-genes_1
Caption: analysis. All DE genes for both VN1203 and BC500 experiments can be found in **Supplementary File 2**  Click here for additional data file

Genes (209): FGFBP1, CASP7, CBLB, IL6, TLR3, DRAM1, C1R, HMGCS1, PDCD6, TRIM47, CMPK2, SIK2, FBXO25, DCAF13, CGAS, HGSNAT, KDM4B, PSME4, PLAC8, RPA1, CD164, USP15, CALCOCO2, NMI, PTGS2, OGFR, ACOT7, ENDOV, PCMTD1, TRAFD1, RNF114, FICD, TRAPPC3, DAB2, NAMPT, SNX3, ETV7, DRAM2, IL4I1, YPEL2, TCIRG1, CTSB, APOO, PARP9, COL9A3, TRIM25, EIF2AK2, SLC5A9, SLC26A11, ARSI, MED17, IGF2BP3, TRABD2B, RAB25, SOCS3, UTP6, TTYH3, BET1L, MTA1, UBA2, SCARB2, ANKRD9, C1QA, TSGA10, AZI2, STOML1, EEF2, ODC1, CCDC12, INA, SUDS3, DTX3L, DHX58, RAB21, TNFAIP6, ARL6IP5, ALDH2, BATF3, EPSTI1, IL12A, SLC25A29, GCH1, EHD4, RNF135, CFAP206, DDA1, ITSN1, PLA2R1, SDC4, HACD3, IFITM1, TBL3, TP53INP1, SPATS2, CCL19, B4GALNT4, SMAD3, PSMD13, KDF1, TRIM13, LIMA1, YPEL1, HELZ2, TMEM139, P2RX4, SETX, GXYLT2, SAMHD1, MPZL3, MCF2L, RIGI, TDRD7, RPAIN, NUB1, PIM1, SLF2, BCL2L15, OPTN, ACKR2, RASGEF1B, ADAR, CDKL2, UBE2L6, OAF, UNC93B1, ASB2, POSTN, C1QC, USP25, SOCS1, NOXRED1, HSP90B1, FBXL20, DNAJB9, WDFY2, FADD, ELOVL7, IRF7, NINJ1, RNF213, HSPA5, TMEM150C, RMDN3, ARHGAP8, PXK, TDRD6, C3AR1, CNOT9, OTUD4, PML, CMTR2, RBM43, MITD1, ANKRD6, TRANK1, GJB7, SAMD15, MAX, PGAP2, CDS1, PLCXD3, C1S, MRPL30, CMTR1, IFI35, P2RX7, PARP10, IFNAR2, MKNK2, LMO4, NAA80, DZIP1L, BCL2A1, YPEL5, SULF2, ASAP3, IFIH1, DDX60, TOR1B, IFITM2, ZBTB44, ARHGEF38, BCAP29, EXOC3, CARS1, TNFSF10, ACAT2, ARHGAP20, ADAMTS8, WDFY1, MOV10, TNFSF4, USP18, ABCF2, STAT1, KCNRG, FBH1, SLC16A7, RSAD2, HSPA8, TCP11L2, MLKL, ZNFX1, C1QB, NDUFS8, STAT2, G3BP1, PLBD1, TTC31
Column: DataSheet_2.xlsx-BC500_Spleen_2_dpi-genes
Caption: analysis. All DE genes for both VN1203 and BC500 experiments can be found in **Supplementary File 2**  Click here for additional data file

Genes (251): BATF3, DTX3L, CSF2RA, CCL4L1, KDF1, PSMD13, UTP6, C1QC, KCNRG, SUDS3, ARSI, FBXO25, CCL3, CSF2RB, GJB7, ARHGEF38, MOV10, RASGEF1B, LY6E, OGFR, PLA2R1, MITD1, TOR1A, SIK2, PLBD1, BCL2L14, EP300, ASB2, ARHGAP8, IFITM2, TRIM47, CD5L, P2RX4, SNX3, DNAJB9, TNFAIP6, TRIM25, FICD, SAMHD1, PARP10, ZBTB44, SOCS3, RNF114, POSTN, IGF2BP3, TOR1B, CCR5, SLC26A11, EHD4, ADAR, ACKR2, ETV7, YPEL2, NINJ1, NMI, C3AR1, MX1, H2AZ1, IFIH1, CCL4, MAX, MCF2L, TTYH3, OPTN, ELOVL7, EIF2AK2, CCL19, SMAD3, SLFN5, SLC25A29, CMTR2, PLAC8, TRANK1, SAMD15, PTGS2, EPSTI1, DDA1, DCAF13, IFITM3, TMEM139, YPEL5, HSPA8, KDM4B, PARP12, TBL3, UNC93B1, STAT2, IFI35, DHX58, SLC22A15, GCH1, SAMD9L, PIM1, PLCXD3, PCMTD1, NAA80, IL6, LIMA1, OSBPL2, ENDOV, RMDN3, CYP51A1, UBE2L6, TDRD7, ITSN1, STAT1, SETDB2, BCL2A1, PARP9, MSLN, ZC3HAV1, SLC5A9, ODC1, AZI2, C1R, NRN1L, CALCOCO2, PGAP2, ACAT2, COL9A3, CGAS, TRIM13, SLF2, FBH1, WDFY2, EEF2, HGSNAT, SETX, IRF7, SOCS1, ANKRD9, RBM43, PFKP, NAMPT, IFIT5, RNF135, P2RX7, INA, CFAP206, TLR3, OTUD4, ADAMTS8, TCIRG1, IL4I1, YPEL1, BET1L, SAMD9, RNF213, TCP11L2, TSGA10, APOO, PXK, RPAIN, ALDH3B1, GXYLT2, C1S, MPZL3, SULF2, RSAD2, NT5C1B, SLBP, EXOC3, RAB21, CARS1, ALDH2, UBA2, TRAFD1, USP25, IFNAR2, TNFSF4, OAF, ARHGAP20, HECTD3, CMTR1, HACD3, SDC4, MLKL, BCL2L15, CMPK2, MRPL30, DDX60, DRAM2, IFITM1, C1QB, MKNK2, CDS1, C1QA, TRABD2B, SPATS2, TMEM150C, SLC16A7, FBXL20, ABCF2, DZIP1L, HERC3, NDUFS8, PSME4, MED17, NUB1, TYMP, HYAL3, STOML1, FADD, B4GALNT4, RPA1, SYNJ2BP, JUP, ARL16, CDKL2, TNFSF10, MTA1, SACK1D, ZNFX1, TP53INP1, USP18, HMGCS1, G3BP1, RAB25, NOXRED1, BCAP29, ARL6IP5, HSP90B1, CASP7, PDCD6, HELZ2, TRAPPC3, OASL, CTSB, TTC31, IL12A, RIGI, CCDC12, WDFY1, BIRC2, DRAM1, SCARB2, CNOT9, CD164, PML, FGFBP1, CBLB, DAB2, ASAP3, ACOT7, USP15, ENDOD1, HSPA5, TDRD6, ANKRD6, LMO4, CLEC17A
Column: DataSheet_2.xlsx-BC500_Spleen_2_dpi-genes_1
Caption: analysis. All DE genes for both VN1203 and BC500 experiments can be found in **Supplementary File 2**  Click here for additional data file

Genes (41): ETV7, DBX2, STAT1, TRANK1, IRF7, TRAFD1, ZNFX1, EIF2AK2, MAX, RPA1, RIGI, STAT2, NMI, KCNRG, CCL19, OGFR, UNC93B1, TRIM35, CMTR1, SOCS1, FMNL2, DHX58, SERPING1, TUBB, MITD1, IRF1, USP18, PML, IFI35, SERPIND1, RPAIN, RSAD2, MOV10, RNF213, CMPK2, CNOT9, ADAR, UFSP2, UBE2L6, EPSTI1, ACOT7
Column: DataSheet_2.xlsx-BC500_Spleen_3_dpi-genes
Caption: analysis. All DE genes for both VN1203 and BC500 experiments can be found in **Supplementary File 2**  Click here for additional data file

Genes (53): UNC93B1, KCNRG, CNOT9, RNF213, MITD1, TOR1A, NMI, OGFR, HERC3, IRF7, ETV7, SAMD9L, SERPING1, TUBB, SAMD9, ARL16, TRIM35, OASL, UBE2L6, IFITM3, SOCS1, TRANK1, ADAR, RPA1, PML, IRF1, UFSP2, TRAFD1, RPAIN, CMPK2, MAX, STAT1, CCL19, EPSTI1, IFI35, RSAD2, MX1, CMTR1, FGL1, USP18, RIGI, ZNFX1, MOV10, DHX58, STAT2, DBX2, EIF2AK2, SERPIND1, ACOT7, ZC3HAV1, KLRD1, IFIT5, FMNL2
Column: DataSheet_2.xlsx-BC500_Spleen_3_dpi-genes_1
Caption: analysis. All DE genes for both VN1203 and BC500 experiments can be found in **Supplementary File 2**  Click here for additional data file

Paper: PMC8602823 (part 2 of 4)
